Source: Rummagene, which extracts columns of genes from supplementary tables. Genes are given as human symbols even where the study used another organism, and not in the table's order.

Genes (640): ABHD11, ACAA1, ACAD8, ACAD9, ACADS, ACAT1, ACAT2, ACOT1, ACOT7, ACOX3, ADA, ADI1, ADPGK, AGER, AGR2, AGTRAP, AHSA1, AIFM1, ALDH1A3, ALDH7A1, ALG5, ALKBH7, AMZ2, ANAPC11, ANAPC13, ANKH, ANKRD37, ANTKMT, ANXA4, AP1S1, ARF1, ARF5, ARG2, ARL1, ARMC10, ARMC12, ARPC1B, ARPC5, ARSB, ASL, ASRGL1, ATP5F1E, ATP5MK, ATP5PF, ATP6V0B, ATP6V0E1, ATPAF1, ATRAID, AZGP1, B2M, B9D1, BABAM1, BBIP1, BEX4, BIRC5, BLOC1S1, BLVRB, BMERB1, BNIP3, BORCS7, BPNT1, BRCA1, BTF3L4, C16orf86, C18orf32, C19orf81, C1orf21, C1orf53, C2orf15, C8orf33, C9orf78, CALML4, CALR, CAMK1, CAMTA1, CAPN2, CAPZB, CARHSP1, CARS1, CARS2, CBX1, CC2D2B, CCDC167, CCDC74A, CCT3, CD63, CD9, CDC6, CDK1, CDK2, CENPH, CENPN, CENPW, CFAP36, CFD, CHCHD2, CHKB, CHLSN, CHMP2A, CHMP6, CIMIP2A, CISD3, CKLF, CKS1B, CLEC11A, CMAS, CMBL, CNPY2, CNTD1, COMMD6, COMMD9, COPS6, CORO1A, COX14, COX17, COX20, COX4I1, COX5B, COX6A1, COX6B1, COX6B2, COX6C, COX7A2, COX7A2L, COX7B, COX7C, COXFA4, CREB3L4, CSTB, CTSL, CTSZ, CUEDC2, CWC15, CYB5A, CYB5R2, CYP51A1, CYREN, DAD1, DBI, DCAF8, DCTD, DERL2, DGCR6L, DHPS, DHRS4, DNAAF19, DNAJB11, DNAJB5, DNAJB9, DNAJC19, DNAJC3, DNASE2B, DNPEP, DNPH1, DPM3, DUT, E2F6, EBP, EBPL, ECH1, ECHS1, ECI1, ECI2, EDEM2, EEF1B2, EEF1D, EFCAB11, EID2B, EIF2D, EIF3E, EIF3I, EIF4B, ELOVL5, EMC4, ENO1, ENOPH1, ENOSF1, ERG28, ERGIC3, ETFB, FAAP24, FAHD1, FAM162A, FAM177A1, FAM229B, FAU, FBXO25, FDFT1, FDPS, FECH, FGGY, FHIT, FIBP, FIS1, FKBP2, FKBP4, FKBP5, FMO4, FTCDNL1, FUOM, FXYD3, FYRD1, GAGE12G, GART, GATD3, GCSH, GET3, GHITM, GINS1, GJB1, GLIPR2, GLRX5, GLYR1, GNL1, GNMT, GPRASP3, GPX1, GRB2, GSR, GSTA1, GSTM3, GSTZ1, GTF3C6, GUK1, H2AZ1, H2AZ2, HABP4, HACD3, HADHA, HAGH, HAUS4, HDAC1, HEBP2, HINT1, HMG20B, HMGB1, HMGB3, HMGCL, HMGCR, HMOX2, HNRNPC, HOMER2, HSBP1, HSD17B10, HSD17B14, HSD17B4, HSD17B8, HSH2D, HSPA13, HSPE1, IDH1, IDH3G, IFI27L1, IFT27, ILF2, ISG20, ITGAE, ITGB3BP, KATNBL1, KCNMA1, KIF22, KLK15, KLK2, KLK3, KRABD5, KRT8, LAGE3, LAMTOR2, LARP6, LCP1, LEPROTL1, LGALS1, LMAN2, LMAN2L, LPAR3, LRRC23, LSM3, LSM5, LYRM9, M6PR, MACO1, MACROH2A2, MAF, MAGEA4, MAGED2, MAP2K1, MAP3K15, MAPK8, MAPKAP1, MB, MCFD2, MCMDC2, MCRIP1, MECR, MESD, MESP2, METTL22, METTL26, METTL27, MGAT2, MGMT, MGST2, MICOS10, MICOS13, MIF, MIPEP, MLF1, MLYCD, MORC4, MORN4, MPC1, MPC2, MPG, MPZL1, MRPL16, MRPL17, MRPL23, MRPL28, MRPL30, MRPS16, MRTO4, MSRB1, MTFR1, MTHFD1L, MXD3, MYCBP, MYDGF, MYL5, MYOZ1, MZT2A, MZT2B, NAA20, NAA38, NAP1L4, NCAPD3, NDFIP2, NDN, NDUFA1, NDUFA11, NDUFA13, NDUFA2, NDUFA3, NDUFB1, NDUFB2, NDUFB6, NDUFB8, NDUFS1, NDUFS5, NENF, NFS1, NICOL1, NIPSNAP1, NKX3-1, NMB, NME1-NME2, NME2, NME3, NMRAL1, NMRK1, NNMT, NQO2, NRTN, NSA2, NSG1, NSMCE4A, NT5C3B, NTAN1, NTAQ1, NUBP2, NUBPL, NUDT1, NUDT16, OAZ1, OCIAD2, ODC1, OOEP, OSBPL2, OSGEP, OST4, OSTC, OTULINL, PAPSS1, PARK7, PARVB, PCCB, PCTP, PDIA5, PEBP1, PECR, PEMT, PET100, PEX10, PEX11G, PFDN5, PFKFB2, PGC, PHB1, PHPT1, PIH1D1, PIK3AP1, PIMREG, PIR, PKIG, PLAAT3, PLGRKT, PLPP5, PMEPA1, PMVK, PNKD, POLR2F, POLR2L, POMP, PPIB, PPIL6, PPP1CA, PPP1R14B, PRAC1, PRADC1, PRDX5, PRELID1, PRR15L, PSMB10, PSMB5, PSMB6, PSME2, PTTG1, PXMP2, QRFP, RAB13, RAB29, RAB2A, RAB4A, RAB5C, RAB5IF, RAB7A, RAC3, RALY, RBBP7, RBBP9, RBFA, REX1BD, RHEB, RLN2, RNASEH1, RNASEH2C, RNF14, RNF220, ROGDI, RPA3, RPL10, RPL11, RPL13, RPL13A, RPL15, RPL17, RPL18, RPL18A, RPL19, RPL21, RPL22, RPL22L1, RPL23, RPL23A, RPL26, RPL27, RPL27A, RPL30, RPL31, RPL32, RPL34, RPL35, RPL35A, RPL36A, RPL36AL, RPL37, RPL38, RPL39, RPL41, RPL6, RPL7, RPL8, RPL9, RPN1, RPS11, RPS15A, RPS17, RPS18, RPS2, RPS20, RPS21, RPS23, RPS24, RPS25, RPS27, RPS27A, RPS3, RPS3A, RPS4Y1, RPS6, RPS7, RPS8, RPS9, RRAS, RRP7A, RSU1, RUVBL2, S100A13, S100P, SAP30L, SAR1A, SCPEP1, SDF2L1, SEC11C, SEC14L2, SEC61B, SELENOH, SELENOK, SENP3, SERF1A, SERPINB6, SF3B6, SFXN1, SHBG, SIAE, SIL1, SLC11A1, SLC16A6, SLC25A37, SLC27A5, SLC45A3, SLC49A3, SMDT1, SMIM30, SMPD2, SMPD4, SMUG1, SND1, SNRNP25, SNRPD2, SNX17, SNX22, SOD1, SOD2, SORD, SP9, SPA17, SPACA6, SPCS2, SRP14, SRR, SS18L2, SSBP1, SSR4, ST3GAL5, ST6GALNAC1, STARD3NL, SUDS3, SUMO3, SURF1, SYCE3, TADA3, TALDO1, TBCB, TCEAL2, TEN1, THOC3, THOC5, TIMM8B, TIMMDC1, TINAGL1, TLCD1, TM2D2, TMED2, TMED9, TMEM106C, TMEM120A, TMEM134, TMEM14C, TMEM223, TMEM50A, TMPRSS2, TMSB10, TOMM34, TOMM5, TOMM7, TOP1MT, TPD52, TPMT, TPT1, TRAPPC2L, TRAPPC6A, TRIM7, TRIR, TRMT112, TRPM8, TRUB2, TSACC, TSFM, TSTD1, TTC9, TUBA3D, TUBB4B, TUSC2, TUSC3, TWF2, TXN, TXNDC15, TXNDC17, UBA52, UBAC1, UBE2G2, UBL5, UFC1, UFD1, UGDH, ULBP2, UQCC2, UQCC5, UQCR11, UQCRB, UQCRH, UQCRQ, UROD, USF1, UXS1, VAMP5, VAMP8, VHL, VKORC1, VMP1, VWA5A, WDR83, WIPI1, WNT10A, WWOX, YBX1, ZC3H10, ZCCHC17, ZG16B, ZNF706
Column: ncomms13122-s2.xlsx-Sheet1-Unnamed_1
Caption: Supplementary Data 1Expression level (log2 based) of AR1-651 induced genes which inhibited by AIL

Paper: PMC5159881
